Paper: PMC6923744
Gene lists read by software from the paper's tables and supplementary files (Rummagene). Names were converted to human gene symbols, whatever the organism studied; row order is not kept.

Column: etm-19-01-0557.nxml--Gene_name
Caption: PCR Master Mix (Thermo Fisher Scientific, Inc.) and 1 µl upstream and downstream primers (**Table I**)  Primer sequencesnNOSeNOSiNOSCu/Zn-SODMn-SODCATHO-1Nrf2γ-GCSNQO1GAPDH
Genes (7): GAPDH, NOS1, CAT, SOD2, HMOX1, NOS3, NQO1
